Source: Rummagene, which extracts columns of genes from supplementary tables. Genes are given as human symbols even where the study used another organism, and not in the table's order.

Genes (38): BTF3, EPB41, STRADB, RPS6, GYPC, HEMGN, RPLP2, SNCA, RPS11, NFE2, SERF2, SLC25A39, RPS12, OLIG2, RPL27A, GLUL, SCN2A, RPS24, CALCOCO2, RPL12, RPLP1, FBXO7, GNAS, NCOA4, OAZ1, HBG2, BNIP3L, ALAS2, TPT1, PRDX6, PSMF1, UBA52, FTL, HBB, LGALS3, RPL21, UBB, HBD
Column: mmc1.xlsx-Red_blood_cell_transcripts-Unnamed_3
Caption: Multimedia component 1

Genes (24): BNIP3L, FTL, RPS12, HEMGN, C9orf78, HBA2, EPB41, HBB, UBB, OAZ1, HBD, PRDX6, RPL21, NFE2, UBA52, FBXO7, SLC25A39, LGALS3, GLUL, PSMF1, ALAS2, HBG2, BTF3, SERF2
Column: mmc1.xlsx-Red_blood_cell_transcripts-Unnamed_4
Caption: Multimedia component 1

Paper: PMC10755301
